Paper: PMC8718768 (part 1 of 3)
Source: Rummagene, which extracts columns of genes from supplementary tables. Genes are given as human symbols even where the study used another organism, and not in the table's order.

Column: Table5.xlsx-DEGs_p1-DEGs_of_each_subpopulation_in_the_Peripheral_RPE
Caption: Click here for additional data file
Genes (860): LGALS1, MAP1LC3B, TOP2A, COPRS, PRNP, MRPL23, ITGA3, MED10, ATP5F1E, NUCKS1, PIM3, MRPL32, UGDH, MBOAT2, UTP11, CDC20, PSMB2, ATP5ME, ATP6V0B, FLNC, HES1, ARL6IP4, HLA-C, GADD45A, PSMB6, METRN, NOP58, CFL1, MARCKSL1, LAMTOR3, BEX1, EIF1AY, HNRNPDL, MRPL13, TGM2, TTR, CENPW, GABARAPL2, HSPA6, RND3, HM13, TNFRSF12A, CTSK, DCTPP1, CDKN3, EXOSC1, MRPL14, CALM1, CNN2, LARP6, HNRNPA1, EXT1, IRF7, PRC1, STIP1, GAPDH, CD55, CCT4, GPNMB, CCDC59, DCBLD2, PPP1R15A, TRA2B, ST13, TRIAP1, SIVA1, SPHK1, CISD3, NICOL1, SNRPB2, GLA, RWDD1, SAR1A, EMC7, PLEKHB2, ATOX1, SERPINE2, EIF4A2, UBXN1, TMA7, ZNF622, PDLIM7, PCBP4, CRYAB, PDIA3, PSMB1, RPL37, AXL, FGF5, NIPAL3, SPRING1, NSFL1C, ANAPC15, LRPAP1, DDIT3, RHOBTB3, DNTTIP2, STUB1, MRPL20, SELENOH, CXXC5, YPEL5, TCF25, DYNLT1, ACBD3, PAIP2, CCT2, LMO4, ITGB1BP1, EIF1B, EIF4A3, PSMA4, LDHB, RBP7, EIF4EBP1, SRPRA, GRPEL1, TOMM7, PHF19, TMEM59, TGFBI, TNFRSF10B, KCTD11, CXCL8, ERGIC1, TIPARP, ARPC5, CTSD, FUOM, NEXN, MXD4, WHR1, HILPDA, SOD2, PPP1R14B, PFN1, HMGN1, ABRACL, PGK1, SOD1, DNAJC2, NDUFB2, RPL27A, DNAJB1, CALD1, ESCO1, HSP90B1, GTPBP4, HNRNPAB, RPS5, CALM2, ZFAND2A, FTH1, PSMA1, RRM2, NF2, COPE, DNAJA2, CCM2, TAF10, GADD45G, JUNB, NEDD8, SHC1, TALDO1, MRPL47, PRKDC, PNO1, CKAP2, DNAJA1, ERP44, ACTR10, UROS, TRMT112, GFRA1, MFSD2A, CNBP, THRAP3, PDLIM2, H4C3, TMOD3, PNPLA8, DHFR, ANKRD30B, MIF, BLOC1S2, HLA-E, GADD45B, TAGLN, MT-CO2, LY6E, COX19, PSMG4, CYP1B1, GAR1, OSER1, UBC, ERP29, STMN1, MYO1C, PLIN2, MDK, PSMA5, EIF3D, EIF2AK4, RNF114, JPT1, RPL35, GCLM, NGDN, CCND1, DNAJC3, EIF3H, DKK3, EEF1D, JUN, G3BP2, HADHB, NR1D1, STC2, TMEM38B, MGST3, DEF8, LAMA4, GDF15, MORF4L2, PSAP, DDIT4, THBS1, MYL12A, PSMC1, ITGAE, MT-CO1, PPP1R11, WTAP, SH3BGRL3, TROAP, UFD1, TMF1, YIPF3, LSM5, MKNK2, FLRT2, MRPL18, ATP5MC2, H2AZ1, MT2A, UBE2B, IDI1, AHSA1, CCK, CLIC4, MRPS22, MACF1, CBX1, ATP6V1E1, HINT1, C14orf119, VAPA, NCEH1, ANXA5, CENPV, S100A6, ACTN4, ATAD2, SYF2, ATP5F1B, POLR2L, SKP1, RAB34, AKR1A1, MMADHC, SERP1, STRAP, ASAH1, CCT5, CKAP4, CTSC, CDKN1A, CD81, MSRB2, MGAT4B, TMSB10, BUD31, RPL39L, RAB3B, DDIT4L, RPL3, PLP2, RPL13, HMGB2, UQCC4, ATP6V1G1, COTL1, ARHGAP18, RBM3, ALKBH5, SVIP, CCDC51, DPY30, PSMB4, PLEC, RSL24D1, RRAD, CEBPD, RABL6, PSMC6, RBM42, HEXA, UBE2C, PDCD5, MRPL44, NME3, RPS26, TSPAN10, ISG15, HNRNPF, DDX5, ARF4, ARPC1A, EIF3I, TAF7, GEM, SUMO3, SAT2, TAX1BP1, AK5, RPL36, WDR74, DAP3, C12orf75, BCAS2, NUDC, DNAJB11, CSNK1A1, ATF4, TSPYL2, WWC1, AP2S1, ADM, PLCB4, TUBA1B, MICOS10, TSSC4, RCN1, UBB, LYPLA1, NQO1, RPL34, MT1M, COPZ1, RPS14, BHLHE40, NOSIP, CHMP5, FGF1, MRPS30, SELENOK, HELLS, EMP3, HSPA1B, MANF, LAPTM4A, CYBA, GCLC, CCT8, AUP1, BNIP3L, RAMAC, PARP1, MT-ND6, TMEM14B, PSMC3, CD164, SNCG, HSPA4, EPHX1, TRAPPC1, RNF181, PSMD14, UBE2S, SFN, UGCG, KCNMA1, NPC2, FLNA, CBX5, EIF1, NIFK, CENPF, SQSTM1, MAGOH, HMGN3, PTP4A1, RABGGTB, TXNL4A, VEGFA, S100A16, HSD17B14, CD99, SNRPC, NHP2, NAA38, REEP5, H3-3B, DNPH1, RIOK3, AHNAK, PPIB, LGALS3, AP1S1, FILIP1L, TFPI2, GLIPR1, MDM2, FAM107A, POLR2I, PTTG1, MIMS1, UTP3, ACTN1, SERTAD1, NGLY1, CIRBP, NUSAP1, RANBP1, MRPL2, PXN, GRN, SOX4, EMC3, KRTAP3-2, GALE, ACTG1, DHCR24, SFRP1, XRCC6, LYSET, NELFE, CTNNAL1, RPL10A, UBE2D3, BET1, HLA-B, CEP55, ITGB1, CHMP1B, ZNHIT3, PHLDA2, NFIB, PLAAT3, CLU, DNMT1, FGF2, MED31, NDUFB1, RPS21, HMGN2, ID3, PSMD7, MYL6, CD63, PSMD13, DERL2, TXNDC17, BSG, VASN, H2BC21, HEBP2, OSGIN1, SEC61G, ATP1A1, PTGES3, BRI3, SLC16A3, IK, HSPA9, SAFB2, BEX3, RB1CC1, GTSE1, PSMC4, SLC2A1, NPM1, ENO1, TXNL1, SSBP4, ATP5MF, H2AC25, CLTA, EIF4A1, EIF3M, GPX3, LOXL1, BAG1, RAB32, TXNRD1, SNRNP25, FXYD5, TMEM54, HMGA1, ZBED11, HSPA1A, RARRES2, ZNRD2, PTRHD1, RPL29, HNRNPH3, HSPH1, KIF21A, MORF4L1, BZW1, NDUFA6, DTYMK, KRT18, ELOVL5, BOLA3, MAPKAPK3, SDHB, SLU7, CKLF, SLC25A33, CTSA, ZWINT, ARPC1B, PSMD11, SPARC, ETF1, AKIRIN2, ARPC2, ISCU, IFI27L2, SMC2, RPF2, AIFM2, ATP6AP2, PSMC2, HMOX1, RAB5A, EVA1B, XBP1, MZT2A, PAFAH1B3, POLE4, COX7A2L, TPM4, MRPL21, DCAF13, RSL1D1, TGIF1, GOT1, ATF3, TDP2, GPRC5C, DDRGK1, PSMA3, VCL, SEMA3C, ATP5MC1, APLP2, BUD23, TPM1, TAF1D, SMC4, TK1, MT-CO3, SRSF2, EEF1A1, CENPM, RPL12, STMP1, TMEM70, SRA1, PRELID1, FBXO32, DEK, CAV2, YWHAH, RPL37A, TUBB4B, TMX2, LRIF1, PXMP2, BRD2, BAG3, TMSB4X, FAAP20, TRAPPC4, NUPR1, BCL7C, MKI67, RRAS, ERO1A, SPTBN1, POLR3H, SARAF, SPATS2L, ATP6V0D1, EIF3G, MSN, CHMP2A, CLK1, HSPA5, H2AZ2, CHMP2B, ILF2, TERF2IP, PPIE, ARL1, PHACTR2, AP1M2, UBE2T, OGFRL1, S100A13, NFE2L2, H4C8, VDAC2, IER2, HMGB1, CYSRT1, PSMA2, SAT1, TSPO, PRDX1, TMEM208, RPS8, PSMB3, PCLAF, PFDN6, ALDOA, ARHGAP29, HOMER3, UACA, HSP90AB1, POMP, NAP1L1, FKBP1A, TPI1, NT5DC2, S100A2, RTCB, KRT7, GHITM, SUCO, CDC42EP1, SAP18, FOSL1, PCMT1, WDR83OS, ATG101, PRMT2, ZDHHC12, RLBP1, DENR, ISOC2, CCDC80, CKS1B, TMPO, ATP5MC3, NAMPT, TATDN1, PRSS23, HSPA8, TLE5, EIF5, MRPL57, DNAJC25, C1orf52, BEX2, LCE1E, SRSF9, SNRPE, RPS17, AHNAK2, UPP1, COMMD6, GLRX3, EIF6, SDCBP, PBX3, CREB3, PSMD6, FABP5, TCP1, CD68, H1-2, NDUFA13, MAFF, SNAPC1, MRFAP1, PSMB7, EIF2S1, PSMD4, TMBIM6, ARRDC3, FSTL1, UBXN4, SPTY2D1, RPLP0, RPL22L1, TXN, H2AC6, VCP, SAP30, ELL2, GLRX2, PCBP1, SKA2, TAX1BP3, MYH9, RRAS2, EMG1, TIMP1, EIF3E, RNMT, GAMT, CCT7, PPP2R1A, SLC7A11, CTSL, GAS6, SESN2, TFDP1, PPP1R2, CAVIN1, AREG, ID1, ARFIP2, CYB561D2, HSP90AA1, SPCS2, MDH2, RPS27, CARHSP1, SSBP1, NOP10, CLSPN, ADRM1, RPS18, IGFBP7, AGRN, ADISSP, DEDD2, MDH1, SLC25A3, TUBB6, FTL, HSPD1, ASPH, WBP2, LSM2, GOLT1B, ITM2B, CDC26, JMJD6, CCNL1, DYNLL1, SRSF8, EZR, GTF3C6, NFKBIB, DUT, PSMD8, M6PR, RPS28, GOLGB1, MT1E, ARSI, PSMD3, GTF3A, SRM, F3, LRP1, HSPB8, TKT, RBM8A, HERPUD1, CCL7, TPM2, PTMS, HRK, SUMO2, HLA-A, UQCRFS1, DNAJB2, GABARAPL1, SNRPG, ZFP36L1, AURKA, CTTN, MZT2B, ASPM, COX6A1, TLN1, IFRD1, IFT25, DAD1, MGLL, GBE1, SRP54, P4HB, POLR1D, MRPL55, FADS1, SMURF2, PNRC1, GULP1, CRIM1, PTGR1, TPX2, BLVRB, LAYN, S100A11, GOLGA7, PYCARD, DNAJB9, PELO, ARC, UFM1, RPS2, SNW1, ARL4C, HES4, CDC37, ZNF106, ANKRD37, SLC3A2, SUGCT, NDUFB5, HNRNPC, RPL28, NME4, BCLAF1, BIRC5, TUFM, RALBP1, PIN1, PSMD12, CDC37L1, TSG101, ATP8B1, CWC25, TUBB, NEU1, AFDN, UQCRB, YBX3, PHLDA3, GTF2I, PDPN, TMEM219, RPS23, RSRC2, CAV1, RTRAF, RPS29, SMS, EMC4, PTMA, BTG1

Column: Table5.xlsx-DEGs_p2-1-Unnamed_0
Caption: Click here for additional data file
Genes (299): ARC, SSBP1, PSMC3, NME4, ISG15, TXNRD1, RPL12, PCLAF, NOP56, SLIRP, RBM8A, MRTO4, EFEMP1, CDK2AP2, RAB34, DUSP4, MPHOSPH6, ARPC2, AP2S1, CENPF, S100A13, LIMCH1, ANKRD30B, GPX3, RPL29, SLFN5, CNN3, CTSD, TMX2, SQSTM1, S100A2, GTSE1, AURKA, ITGB1, EIF4EBP1, DKK1, TIMM17A, TRIM47, PSMA3, GULP1, SLC3A2, LGALS1, ATP6V0B, MAP1B, DDIT4, MT2A, EIF3E, JPT1, FRMD6, PTTG1, RLBP1, TSPO, NDUFA13, HSP90B1, RPS18, EIF4E, PLP2, CFL2, TTR, GGH, FADS3, DNAJB1, ADORA2B, TGFBI, MAP1LC3B, SURF2, GRN, PHLDA2, EMC7, CTSB, TAGLN, TNFRSF12A, GPNMB, LEPROT, SLC2A1, CENPW, PSMA1, CALD1, MCRIP2, PHF19, PMAIP1, MKI67, SLC7A11, PRDX1, TPM1, PHPT1, TPM2, MAP2K3, CALR, PTMS, ID3, DDRGK1, TMSB10, CKS2, SERPINE1, PTX3, FXYD5, UQCRFS1, PSMB7, COTL1, CSTB, SMURF2, BCCIP, SELENOK, NSFL1C, S100A16, SCG5, MRPL47, EIF4A1, RARRES2, ATP1B3, HERPUD1, SNRPC, MT1M, SPATS2L, UQCRB, PSMD11, DTYMK, CKAP2, AP1S2, ARHGAP29, NUSAP1, CD99, EIF1AY, H2AZ1, BAG3, SH3BGRL3, CDKN3, RALA, LDHB, TMEM70, ASAH1, TALDO1, REXO2, GADD45B, H2AC6, AREG, EPHX1, MRPL28, ARF6, NDUFB6, KCNMA1, SPCS2, KRT7, PSMB6, SOD2, EMG1, TPM4, LCE1E, FABP5, COA4, CD63, UBE2S, SQLE, MT1G, GLIPR1, ANXA2, RBP7, NDUFB4, NPM1, MARCKSL1, FTL, NEDD8, RRAD, RSL1D1, CCDC85B, SSB, B4GALT1, MT1X, GAMT, MYL9, CKS1B, CENPM, KRT19, CCT2, VAMP5, MFF, CDKN1A, BIRC5, ELL2, MDK, ITGAE, HMGB2, SFRP1, TRPM3, IKBIP, GCLM, TYRP1, CYC1, TXN, ADM, FILIP1L, DEK, FBXO32, PLIN2, SPNS2, MZT2A, CTSK, TMEM233, SDCBP, LOXL1, H2AZ2, SERPINE2, RHOA, LRATD2, PNRC1, ARL6IP1, PYURF, FTH1, EMP3, RPL39L, BEX3, ZFP36L2, TPX2, SAT1, PLAAT3, CYP1B1, CCDC80, NHERF1, CTSC, PSMC4, CSRP2, SFN, CTSA, S100A6, IGFBP5, ATP6V1E1, STMN1, P4HB, APLP2, BMP4, IDI1, FHL2, ELOVL5, UGCG, PRC1, NUPR1, RPL10A, HSP90AB1, UBE2C, ZFP36L1, HILPDA, SUGCT, TLN1, EIF3I, RBM3, CYBA, PSMA2, INSIG1, HMOX1, DKK3, MRPS23, REEP5, ADAMTS1, TPD52L1, FGFR1, LARP6, G6PD, ATF3, B2M, IMP3, ANXA5, PDPN, S100A11, PLEKHB2, CTSL, TIMP3, ENO1, SNRPA1, BLVRB, GAS6, AKAP12, MT1E, DCBLD2, TUFM, SNAPC1, TK1, GLRX3, PCP4, HKDC1, C1QBP, S100A10, NQO1, ALDOA, HMGN1, EIF2S1, C12orf75, LAYN, OSGIN1, TKT, CLU, PFDN6, BEX1, CCT5, TPT1, TSPAN10, PMP22, EEF1E1, CHCHD10

Column: Table5.xlsx-DEGs_p2-2-Unnamed_0
Caption: Click here for additional data file
Genes (769): NBDY, PPIA, PI4K2A, SFN, AUP1, ATP6V1G1, SEC61G, NUDT14, COX7A2L, LCE1E, SNAPC1, FABP5, VEGFA, NUCLEOLIN, BBLN, UBE2D2, TGFBI, MT-CYB, KCMF1, CCNB1, PNRC1, IL18, CCT5, FTH1, CAP1, AP2M1, POLR1D, MT-ND2, TRIAP1, NHP2, NDUFS2, ANXA5, HMGB2, ISCU, TMEM14B, CAMTA1, TYMS, HLA-B, PSME1, LGALS3BP, CCN1, CCK, FDFT1, LGALS3, ZWINT, AURKA, BRI3, C12orf75, JUNB, EMD, UBE2T, MIMS1, EZR, SLC25A39, TUBA1A, SUB1, NR1H2, PSAP, CENPF, ARSI, COMMD4, HCFC1R1, H3-3A, SNRNP70, PPP1R15A, COX14, APOBEC3C, PRC1, CHMP1B, SKP1, SAT2, CCNG1, TMEM50A, RAB32, RPN2, HMGN2, PLEKHB2, C11orf24, NDUFAF8, CGGBP1, HNRNPA1, PDLIM7, XYLT2, TUSC2, PPP1R14B, ITPK1, H2AC25, UAP1, IQGAP3, PHKG1, EXOSC4, YWHAB, PTMA, TUBA4A, CEBPD, MT-ATP6, GCLM, ATP5MC3, SPC24, RPL30, HES4, CD99, ETFB, ACTN1, ANAPC15, NENF, SMIM20, IGFBP5, ARHGAP29, SSR3, RBP1, TTR, JTB, HSPA8, CKB, MAP2K2, MRPS15, TGIF1, CAV1, EIF1AY, ESD, SNRPB2, RPL41, SESN2, TECR, PCLAF, RPL7A, EIF5, AP1S1, SEC11C, RPS2, LDHA, RPS9, RNASEH2A, PRDX2, SPAG9, RPL39L, CYP1B1, EIF1, SNRPN, HSPH1, LDHB, CDK1, MYL12A, ANKRD37, SSNA1, CALM2, SAT1, FLRT2, GPX3, GADD45B, CAPG, SNRPD2, RAB5IF, ANXA11, NCBP2AS2, RARRES2, MRPL21, HYI, GOLIM4, SPRING1, CTDNEP1, PTPRS, NFIB, EEF1A1, ANXA1, RAI14, KIF20B, MIDN, CFL1, ZNF593, PPIB, MSN, OAZ1, HES1, TSPO, RNMT, PLAAT3, COX5B, PCP4, ALDOA, ELOB, MDH1, VIM, SEC61B, RHOC, PARP1, CLTB, C1QL1, BCL2L1, SLC6A8, DNAJB2, UBL5, ANXA6, H2AZ1, CCT3, MESD, FKBP11, TAGLN, SAA1, CYB5R3, ATP6V0E1, CD55, TUBA1C, ATP5MC2, ACTG1, SGO2, HMMR, CAPZA1, EIF5B, DESI1, KRT7, ATP6V0B, ANLN, DUSP5, APOE, GMNN, CALR, HNRNPH1, SURF1, CHCHD10, TCEAL8, SERTAD1, METRN, LAMA4, PAIP1, DNAJC15, TPD52L1, PDHB, DNAJB9, TAGLN2, FLYWCH2, CSTB, MKI67, MCM7, LYSET, SSB, FDX2, CKAP2, GABARAP, RPL10, RRM2, HSPB8, TOP2A, JPT1, AKT1S1, RBCK1, TACC3, LRRC75A, GSTP1, LSM3, SSU72, SERP1, CLSPN, SAP30, ACAT2, IFT25, PDIA6, BEX2, CYSRT1, ATP6V1F, B2M, PTTG1IP, SMIM29, TMA7, GPX4, PHLDA1, ASPH, NUF2, CD151, PCSK1N, H3-3B, DKK1, TMPO, B4GALT1, IFRD1, YY1, TMED4, PRDX3, SQSTM1, KRT10, FXYD5, FOSL1, S100A10, HSPA6, BRD2, GINS2, DEK, AKR1B1, SYPL1, PSMD2, RPL5, GSTO1, CCNL1, GLRX5, EIF3E, YWHAE, FKBP3, SEPTIN11, RPL29, ZNF580, KRT8, HIGD2A, LAMTOR5, MDK, DKK3, GLRX2, NUCKS1, ATP5MK, RPA3, DGUOK, ALKBH5, CRIP1, CENPM, CDKN3, CLIC1, DUT, FAM174C, HSPA1B, JUN, PTGDS, TUBB4B, SUMF2, ARPC5L, RPLP1, CALU, ARPC4, BUB3, SERF2, ZFAND2A, CFAP36, CNN3, AXL, VEGFB, EMC6, MT1X, IER2, EEF2, DCTPP1, XRCC6, ZPR1, HMGB3, HNRNPA2B1, CYSTM1, HMGN1, CD9, UQCC5, COX20, RRAGD, UQCR11, ACTR3, C1orf122, CENPW, MT2A, MMP24OS, MT-CO1, TMSB10, SERPINE2, MYO10, MGLL, IFITM3, SERBP1, SEPTIN7, LAYN, ANP32B, PSMA4, EIF3L, RNF7, ODC1, ANP32E, MT-CO3, CD320, DSP, MXRA8, CAPZB, SSR2, PRMT2, SLC16A3, UBE2C, OSGIN1, UBB, CCT8, DHFR, ANKRD30B, TMEM147, TIMM8B, DOCK5, DDIT4L, ANKRD1, RPL4, FN1, TUBA1B, FYRD1, MCRIP2, UCHL1, RACK1, CIRBP, ID1, IMPDH2, SMC2, UPP1, MAD2L1, GPNMB, KIF1A, VDAC3, ARGLU1, OCIAD2, RPL10A, HILPDA, PRPS2, PRMT1, H2AZ2, CTSK, RAB13, BIRC5, ARPC3, PCNA, MYLK, EIF1B, MT-ND6, TUBB6, MAP1B, ARC, PFDN5, UQCRQ, STMN1, MKNK2, PTP4A2, MFSD2A, LSM10, RPS27A, MAFF, H4C8, OSBPL8, FGFR1, TIMP1, MT-ND3, HIGD1A, COL8A1, SEC22B, ITGB1, CLU, SMURF2, EIF5AL1, FBXO32, PEA15, UBE2B, FST, UQCRC2, CDC26, PMAIP1, CENPE, AURKB, MRPL41, MYL6, TUBB, CBX6, RBM3, CDYL, ASAH1, RPL28, PRDX6, RIOK3, UGCG, LOXL1, KPNA2, TSR3, RPL3, PLEKHA3, COPS6, MCTS1, MAP1LC3B, TERF2IP, TK1, IRF7, SKA2, CALM1, BTG1, TXNRD1, RPL7, CENPU, STC2, PBK, DTYMK, NASP, RTN4, KRT19, AP2S1, SRSF8, APLP2, OGFRL1, SLC25A4, MORN4, CPEB4, CDKN1A, BNIP3, PIM3, RPL22L1, PHF19, BOLA3, BUD23, CDV3, C19orf53, PFDN2, PSIP1, WDR1, SEC11A, NT5E, SNRPD3, QPRT, GCLC, TAX1BP1, BMP7, CCDC80, RBP7, RPS5, CHIC2, MT-ND4, AK5, ARL6IP1, MGST1, HNRNPM, TPM2, SLC7A11, ID3, GADD45A, ATAD2, PRDX5, RAN, MRPL18, SLC2A1, COA6, TMEM134, HDDC2, GDF15, MT-ND1, PTTG1, DCTN3, RAB34, CBX5, THY1, MAP2K3, TSSC4, NDUFC1, FDPS, CRIM1, CEBPG, SMDT1, CDC42, GLIPR1, CTTN, CTSD, ATP5F1E, HEBP2, RBBP7, RPS26, TPM1, ITM2A, HSBP1L1, RAD23A, NUCB2, BAG1, FILIP1L, KCTD11, DNAJC25, JUND, H1-10, SELENOM, EMP3, MT-CO2, PLP2, SPARC, SELENOK, ZNRD2, VPS29, PKM, GGH, SLC25A5, CYLD, CYBA, CALD1, GDI2, RPS28, SRSF6, HRAS, MED10, ATP5F1A, PSMC3, STC1, ENO1, RPS6, DDIT3, DPH3, CD59, MRPL55, SRRM2, ATG101, HERPUD1, COPS9, TOMM40, LRRFIP2, CARHSP1, RPS7, COTL1, RANBP1, GAS6, SLC25A33, SPNS2, CBX1, NEU1, PTMS, RRAD, PSME2, CNN2, HMGB1, IDH2, TAF10, CNBP, TXN, GABARAPL1, PLIN3, KIF23, FHL2, PPP1CB, TPX2, EFEMP2, RHOD, GULP1, DIAPH3, NFE2L2, EIF2S3, PPP1R11, EIF3F, YBX3, PHLDA3, ACADVL, ARPC1B, EBP, ANXA2, PDPN, C1orf56, CAMK2N1, DNAJB1, ACTB, NUPR1, CKS1B, MTLN, UBE2M, CDCA3, HRK, IAH1, BEX1, NR1D1, RNH1, IFITM2, ASPM, EEIG1, CHMP4B, RPS8, CISD1, ATF4, OST4, FADS3, ARPC5, MT1M, TM4SF1, PLIN2, F3, TPM4, SURF2, PPDPF, CNPY2, COXFA4, MGMT, SPRY2, PTPMT1, SRM, LAPTM4A, MT1E, LGALS1, SCD, DNMT1, EIF5A, ADM, GPX8, BLOC1S2, SPHK1, CKS2, BCO2, MMP3, FTL, SMC4, GTSE1, ZNF706, NPM1, PLAU, HLA-A, PSMB3, RPS4X, CCDC85B, BHLHE40, ETF1, NUSAP1, ATOX1, SLC3A2, COX8A, MARCKSL1, RAB11A, NEXN, ARHGAP5, AREG, ARLN, CIAO2B, H2AC6, CSNK1A1, RAB3B, GAPDH, CD44, NUDT5, RPL11, OSER1, RPS10, CTSL, MAFG, FIBP, CDC42SE1, TRMT112, CXCL8, DMAC1, S100A13, SUMO2, PYURF, CDC34, RPL15, CCNB2, SNRPB, YKT6, PEBP1, SRSF3, BLVRB, RPL6, SLC25A3, PDLIM4, KRT18, RPS3A, RPS12, PSMB5, CTSC, HMOX1, CTNNB1, RPS19BP1, USP53, CCN2, CREM, HSPA1A, H1-2, FSTL1, GADD45G, XRCC5, CUTA, NDUFA1, SLC25A6, CDC20, NAP1L1, ATF3, TGFB1I1, SRA1, LMNA, PTP4A1

Column: Table5.xlsx-DEGs_p3-Unnamed_0
Caption: Click here for additional data file
Genes (575): ANKRD1, NDUFA3, TMPO, HNRNPA2B1, ASAH1, UBB, PEBP1, RPS14, DDAH2, GPC1, PSMD14, CDC42EP1, ID1, ARC, MAP1B, RPL39L, ELOB, LCE1E, CKAP4, MRPS18C, ARF1, DAP3, CCN1, BBLN, YBX3, GABARAPL2, RPA3, GPX3, UNKL, EMC6, CUTA, SRRM1, NDUFB7, MT-ND2, LAMA4, JUN, TM4SF1, GPX4, ABL2, AK5, RPL34, PSMD7, LAYN, SERTAD1, TUBB6, ID3, NDUFC2, RAB5IF, CCDC80, SELENOM, ATPAF2, SLC7A11, RPL22L1, TLN1, CTNNAL1, FTH1, PCLAF, FAM162A, LSM8, BBC3, CHCHD10, ARHGAP5, LRATD1, MT1E, WSB2, CTTN, WSB1, H2BC5, CDKN3, EIF5B, EIF3K, PTP4A2, FADS3, LDHA, CDK2AP2, GAS6, RTN4, SERPINE1, ODC1, MRPL18, H2AC6, DNAJB2, YWHAH, EFEMP1, TPM2, CKS1B, BNIP3, RPL10, TPI1, RPL37, CLSPN, ERH, DKK1, RBM3, CSF2, SRSF7, RPS27L, CHORDC1, TUBA1C, BNIP3L, FILIP1L, SUMO2, GALE, SNRPF, IRS2, TPM4, TXNL1, CEBPD, MARCKSL1, LAPTM4A, GPX1, MMP24OS, CYBA, ABRACL, ATF4, POLR2I, REV3L, EIF3D, HRK, SNRPD2, CTDNEP1, KRT17, RPL37A, RNMT, KPNA2, CKAP2, CNN3, CHD2, KRT7, ERO1A, PDCD5, RHOD, RACK1, RNF114, PGP, RPL38, RRAS2, RRAD, SLC3A2, NASP, MGST1, TXNRD1, MRPL37, GLRX2, PSMD13, ATP5MC2, MDM2, LSM5, HMGB2, MGST3, CALD1, RPS7, STC2, IDI1, RPS19BP1, ACTB, VPS29, CLIC4, CALM1, GADD45A, DPY30, DEK, LMO4, HCFC1R1, EIF1, PPME1, PAIP2, KLF6, BTG2, PFN1, DSEL, KIF1A, ARSI, RPL29, NDUFB10, SLC25A4, EEF1A1, ATP5MC3, NUCKS1, ZCCHC2, STAT3, PLOD2, RBCK1, ASPH, HSP90AA1, EMP3, COPS9, EVA1A, ENO2, TMEM54, CENPF, SUB1, H2AX, PHLDA3, ATP5F1E, BTG1, FLRT2, SEC61G, GAPDH, NARS1, RARRES2, KPNB1, XPC, NDUFB6, SUGCT, HSPA5, BEX1, PSMB1, PTMA, SDF2L1, CDC20, HSPE1, TIMP3, GPATCH4, CENPW, RHOBTB3, ATP5MC1, NDUFB4, PGK1, LSM10, ESD, H2AZ2, RRBP1, SAP30, MLLT11, DSP, SMIM10L1, ATP13A3, UAP1, MPC2, ID2, EIF4A2, PSMD4, CDKN1A, EIF1B, ZDHHC12, RPL36A, DDX18, FGF2, SUMO1, COTL1, MYL6, LBH, TSPAN13, DNAJB6, LOXL1, GCLM, RBP7, MT1M, FHL2, SSR3, PTMS, RBP1, RCN2, EIF1AX, NAP1L1, TPX2, H2AZ1, CCDC85B, DTYMK, KIF5B, PTX3, CBX5, ATP2B1, ANKRD45, MRPS21, ARHGAP29, SNRNP25, NGLY1, S100A16, HNRNPA3, SLIRP, FADS1, ROMO1, MT1X, P4HA1, PTTG1, GCLC, NUSAP1, BLOC1S2, RPL10A, PARP1, PLK3, MDK, HSPB1, GTSE1, NDUFAF8, HMGN3, CIRBP, OSGIN1, MT-CO1, MT-CO3, PRKDC, CWC15, UBE2T, RPL28, COX7C, TIMP1, EZR, VAMP5, CMBL, AK2, TUBA1A, AXL, FNIP2, STAMBP, BRD2, ATP5ME, TGFBI, REX1BD, MYL12A, TMSB10, PSMD3, CYP1B1, GBE1, RPL3, CCK, UCHL1, PDPN, BTBD10, SMIM20, FABP5, RHEB, PSMA7, AP1S2, RAD23A, SLC4A2, NDRG1, CKB, HSPA6, AREG, BHLHE40, TSPO, BZW1, TMEM205, MT-CO2, EIF4EBP1, SQSTM1, SLC2A1, CFL1, LCE1C, ISCA1, BCLAF1, B4GALT1, ITGB1, ISCU, KCNMA1, PAFAH1B3, NME4, PPP1R15A, NUPR1, TAGLN, SERPINE2, SFRP1, TCF25, MT-ND3, KRT19, LAGE3, HILPDA, UBE2M, TP53I3, DUSP5, FDPS, TRAM1, DNAJA1, NCBP2AS2, HMGN2, EEIG1, SPARC, SRSF3, PRC1, PDIA4, CYCS, SELENOW, CKS2, DCBLD2, ARLN, IGFBP7, RAD23B, ANKRD37, C12orf75, STRAP, IFT25, UBE2R2, UBXN4, ACTA2, SAT2, QPRT, SEMA3B, MT-ND6, WWTR1, SMURF2, LDHB, HES4, CCNK, FDXR, DYNLL1, CES2, H1-10, RPS27, MYO1C, FAM174C, C1QL1, KRTAP3-2, TXN, ATP6V0B, PMAIP1, AURKA, RPL35, CFL2, SMDT1, H1-2, NSA2, DNAJB1, UBE2E3, CXCR4, CALM2, SLC15A4, EIF3E, HRAS, CCDC51, RPS21, UACA, ARPC5, NHP2, PAG1, DNAJC21, RAB2A, GDF15, CALU, YWHAG, RYBP, ARPC1B, TCEAL8, FAS, UQCR10, PHPT1, MYL9, EEF1E1, UPP1, LGALS1, COL8A1, MKI67, UCK2, HLA-C, HSPA8, KRT18, LGALS3, NDUFB1, TOP2A, TUBB4B, HSP90B1, PTGR1, SERTAD2, CAP1, UBE2S, POP7, DGUOK, TCEAL9, TUBB, COA1, CDC26, MANF, DNMT1, TRIAP1, RANBP1, FKBP2, CD55, TTR, TMEM14A, SMS, RPS18, SNRPG, DDB2, LCE1B, UCHL3, UFD1, CCDC148, IER2, HMGB1, CGGBP1, CNN2, KCTD11, DEPP1, TPM1, TSSC4, PHF19, RPS8, TAX1BP1, PPP1R2, CKLF, H4C8, PSMA5, PDLIM7, RAB32, CSNK1A1, CALR, PSMC4, GPX8, IGFBP3, TNFRSF12A, CTSC, NUCLEOLIN, ADM, PCSK1N, COX8A, RPP25L, CBX1, S100A10, ISOC2, ATP5IF1, BLCAP, DNAJC15, DSTN, RAB34, TMEM68, SMC4, PTGDS, RPS23, EIF5, KIF21A, PHACTR2, GNG5, CCNB1, HMGN1, HMOX1, TKT, H2BC21, GNG12, HNRNPAB, KCMF1, UROD, CIAO2B, SUMO3, UBE2D2, WDR45B, ZNF83, DUT, SLC48A1, SRSF8, ATP5MF, TUBA1B, SNRPE, MRPL51, CACYBP, ACTG1, GLIPR1, PSMA2, NFIB, PSMB2, AP2S1, FRMD6, SFSWAP, STMN1, S100A2, CXCL8, CCNI, ALDOA, ANXA2, NOP53, SRA1, BEX3, TMEM126B, NOP56, PEX39, DCTPP1, RASAL2, SMC2, TGM2, GADD45B, FAM107A, SFN, ADRM1, CTSL, HIGD1A

Column: Table5.xlsx-DEGs_p4-Unnamed_0
Caption: Click here for additional data file
Genes (1076): TXNL4A, TXNL1, SSBP4, SAR1B, GCSH, INSIG1, CLK1, AXL, GNG11, CPEB4, OSER1, MOAP1, UBC, ZFAND5, STMP1, HSP90AB1, SERTAD3, MGLL, IGFBP3, PXMP2, RPL14, CCDC85B, GTF2B, SNX3, GNAI2, GOPC, CTSL, LAMTOR4, GTPBP4, PSMB1, CENPF, PTMA, SNRNP25, MAP2K2, H2BC21, HMGN2, MLF2, GOLGA4, TRMT112, RPL13, AURKAIP1, PCBP1, CAMK2N1, STX3, DNAJC8, LITAF, UBL3, GADD45A, NDUFB5, MRPL44, DENR, COX6B1, HUWE1, UQCRFS1, ID3, DSP, FGF2, LAMTOR2, AKIRIN2, LSM5, TSN, NDUFB3, GPNMB, ISG15, DKK1, ACTN4, DEK, SDHB, EMD, C14orf119, ARC, UBE2N, MRPL17, EIF3K, MRPL54, ACTR10, SMAD3, SLFN5, GCLM, POLR2J3, MRPL13, USP22, NEU1, LGALS1, CCM2, CTDNEP1, CCL20, BRIX1, RPL10A, BHLHE41, PRRC2A, COTL1, RPS29, EIF4G1, EI24, PHACTR2, NHP2, CNN2, CCDC25, SDF2, BET1, COX7C, RSL24D1, PDPN, UQCR10, SLIRP, H2AC6, PLXNB2, S100A2, RPS5, TLN1, GUK1, TMEM123, RPS25, TMSB4X, SPTY2D1, ZDHHC12, CTTN, RBM17, UBE2M, NCEH1, ZCCHC17, RPS24, SPCS2, WTAP, SIVA1, PHLDA2, ARF4, DNPH1, HNRNPC, FNIP1, AHSA1, CBX5, ALAS1, PSMG4, RPS16, NDUFA6, ATP6V1B2, SAT2, PSMB2, IRF1, CNIH1, MT-ND4, CCNL1, KRT7, SUPT4H1, PSMB6, PAIP2, PSMA4, GABARAP, SGK1, PAWR, HEXA, HSF1, HSPE1, CDV3, FILIP1L, TMCO1, SRSF9, TUBB, PSMB7, MARCKS, ATP6V0E1, ACTG1, HSD17B14, AHNAK, ARPC1A, RAD23A, SLC4A7, NDUFA5, SRP72, EFR3A, AP3D1, TFRC, PTPN11, ANKRD10, MT2A, KTN1, FOS, C5orf24, NDUFB11, ARL6IP1, SNW1, ST13, WDR83OS, MAP1B, SEC61G, MRPL57, UTP3, RPS4X, TMEM38B, UBE2D1, GLRX2, CTSA, SDHC, SFRP1, THAP2, CAPN3, MT-CO1, PPP1R10, RPL38, JTB, C1QL1, TJP1, DDX39A, CSRNP1, LPP, RPS14, SMURF2, DNAJA1, CLK3, ZFAND2A, CLTA, NDUFB6, COQ10A, HEBP2, XBP1, TIMM13, HNRNPA0, SERPINB8, HSPH1, PLIN2, DHFR, CNPY2, ARL6IP4, MRPS30, S100A13, ATP6V1C1, SRM, APLP2, CD44, B2M, PDLIM2, DCBLD2, MIF, FAM107A, CGRRF1, LAYN, ARRDC3, ITM2B, RAB34, TSR3, TRAPPC1, ARHGAP18, LRP1, DUS1L, NRDC, C11orf96, ATP5PB, SRP14, RAB7A, SLC25A5, PCP4, EIF6, MRPL40, FGFR1, TGM2, MDH1, TAF7, ITGAE, ANKRD30B, SNF8, LAPTM4B, POLE4, ANP32B, GTF3A, SERP1, HLA-A, KLHL21, GPX3, PARP1, CFL2, RPS18, NFIB, NUDC, BCL9L, MAGOH, TIGAR, EVA1B, PPP1R14B, HINT2, VIM, POLD2, FAAP20, STUB1, HSPA5, EIF4EBP1, RABL6, CCT8, MRPL18, TLE5, EGR2, RTN3, COX19, PFDN6, CWC25, EMC7, TUBB4B, B4GALT1, ATP6V1E1, GAL, CISD3, SPTBN1, UBE3A, GOLT1B, TXNRD1, CTNNAL1, MRPS28, LMNA, MMP14, METTL26, DNAJB4, EXT1, STK3, ALCAM, DCTPP1, EEF2, GABARAPL1, TSPAN4, TERF2IP, CUTA, NSA2, CTSZ, HECTD1, ARF6, SNRPB, DERL2, ERP29, PTMS, RBM3, DNMT1, POLR3K, SLC45A2, CLU, CRTAP, UBXN1, SLC3A2, PTRHD1, MDH2, MYO1C, PRSS23, SSNA1, CTSD, TMX2, EIF3E, RAB13, RAD50, RHOBTB3, LYPLAL1, TM2D2, GNB2, HSPA9, EMC3, CDO1, HP1BP3, ZFP36L2, PSMB3, ATP5IF1, RND3, STK25, FAM120A, HES4, MAP4K4, SELENOW, KPNB1, ARL14, FOSL1, VPS26A, UTP11, TNFRSF12A, POLR2G, HERPUD1, DDIT4L, TMT1B, SHC1, GSTO1, EIF2S1, OGFRL1, PSMC4, PHPT1, EIF1B, MAPKAPK3, URI1, TPM4, REEP5, FRG1, SWI5, SAR1A, TMEM126B, LSM2, FADS3, LARP1, RPLP0, DEDD2, RPS8, BDP1, RPS26, UQCC4, TCF25, ELL2, SPARC, TM4SF1, ELOC, MSN, PDCD6, NPC2, BNIP3, HDLBP, COX7B, MAP7D1, SRRM2, TGIF1, TFDP1, AP2M1, HNRNPDL, FTL, SNRPB2, PLCB4, EIF4G2, NDUFAF4, HSP90AA1, ITGA3, ARPC5, JUN, CALD1, MAP4, RFLNB, FHL2, KIF1C, PLEKHB2, NACA, NR2F6, SUCLG1, CDK2AP2, RTN4, RWDD1, EIF1AD, COPS8, MED31, DST, LRRC75A, CHORDC1, TMEM134, BCL7C, NDUFB9, HMGA1, UROS, CYCS, XPOT, RPS12, RTF2, F2R, AFDN, EIF1AY, ITGB1BP1, MFAP1, JMJD6, EIF2AK4, CBX6, TCP1, MALSU1, TBL1XR1, TK1, ACTN1, CCT2, BCAS2, TAGLN, DNAJB6, RRBP1, RPL3, TOP2A, SSBP1, CCT4, LY6E, MAP3K8, NEDD8, SLC25A37, PEA15, UQCRB, RPL7A, RPP30, MAPRE1, EIF3I, MRPL11, FOSB, MACROH2A1, TTC3, FLNA, TMPO, PKN2, ARPC1B, OSGIN1, FICD, C1D, NFKBIB, CYBA, PGP, TAX1BP3, PCLAF, ZNF622, TPR, CHMP2A, ANKRD37, YBX3, MED10, CREBRF, MRPL20, SYF2, MSMO1, PDCD2, UGCG, TIMCC, NFE2L2, MICA, BCL2L1, FADS1, RPL28, PRKAR2A, TM9SF3, POPDC2, PFDN1, NFIX, RRM2, ANXA5, HNRNPF, SNAPC1, PPP6R1, RRAGC, SF3B5, LDHA, SLC7A11, MAPKAP1, LARP6, LY96, EIF2AK1, CHMP2B, VDAC2, SAP18, HDGF, QSOX1, OAZ1, APPL1, ITGB1, NUCKS1, NME3, APRT, MRPS26, CD63, CSNK1E, CLSPN, SCG5, HSPA8, CYP1B1, HMGN3, CCT5, RSRC2, AIMP1, ERLEC1, GRPEL1, RBM8A, GLIPR1, DTYMK, MPLKIP, RBPJ, HSPD1, HCCS, PLEC, RPS2, OSTM1, CSRP2, SLC52A2, RPS27L, CNBP, ARL4C, BLVRB, CLIC4, MAEA, BLTP2, PTGES3, WASF2, H2AC25, RAB9A, CDKN3, RHOB, RAB14, HNRNPD, MKI67, S100A10, PABPC4, EFNB2, CENPV, FBXW5, ERGIC1, PPP1R15A, GOLGA7, WWC1, CTSC, RPL23A, SLC7A1, RPL27A, FKBP1A, NT5C, MT1E, PRC1, NOAZFP, WNK1, AGRN, H4C8, ETNK1, SARAF, NPM3, MAZ, NDFIP1, HSPB1, ZNHIT3, NDUFA1, EEF1A1, MRPL23, LAPTM4A, MGST3, NME4, NPDC1, TMED10, CPA4, MPG, RPL29, PLAAT3, SEPTIN9, SRI, PAK2, ZBTB43, CKLF, MBOAT2, NDUFB4, RPS17, ATP6V1G1, GRN, SQSTM1, TMOD3, TTC1, RENBP, HSPA6, IER3, CRYAB, CFAP97, CDC42BPB, COL8A1, RNF114, SLC30A9, DYNLL1, P4HB, RANBP1, CHPF, CD81, NMRK2, VAMP5, UBB, CAPN2, ATP6V1F, SNRPC, SEC62, MRPL47, PRDX1, WDR1, SLU7, SCAND1, HDAC7, SOD1, GNB1, METRN, ANKRD1, MYL9, CHMP1B, KLF10, DHX29, MYLIP, CHCHD10, TMED9, JOSD2, PRKDC, CKS1B, MAFF, RAI14, MZT2B, HNRNPA2B1, RIOK3, PEF1, ATP5PO, RPL39, CEBPZOS, RPL23, NOP58, SERPINE2, DDX17, RNMT, ATP6V1H, RGS2, PTGDS, TRIM28, FLNC, SLC2A1, RABGGTB, CXXC5, COX4I1, NDUFA3, MYO1E, ARPC2, RHOA, NFIC, TPX2, CD68, MRPS18C, YWHAB, LMO4, ID1, CDC42, UBE2L3, SPHK1, RPL41, MET, NSD3, SKP1, LAMTOR3, CAV1, CLPTM1L, GEM, PSMD8, OSBPL8, CBX1, MT-CO2, GPRC5C, DYNC1H1, TAF10, METAP2, RWDD4, LASP1, SLC16A3, NOSIP, RPS3, MT-ND1, PET100, CHD4, UQCC5, GFRA1, TMEM59, PPP2R1A, HNRNPH3, CST3, F3, MT-CO3, CYSTM1, ATP6V0D1, STC2, RPL36AL, SRP19, SPATS2L, DUT, FKBP4, UBE2S, ACTR2, ANTKMT, LYPLA1, ANKRD11, GADD45GIP1, M6PR, RPL22L1, CXCL3, UGDH, MAP2K3, NDUFA9, SH3BGRL3, PTRH2, STMN1, DNAJB9, GADD45B, PRRC2C, JAK1, CCND1, DLG1, YPEL5, TGFBI, IRS2, LRIF1, TIMP1, CD99, TPM1, MXD4, YDJC, GHITM, SQLE, LOXL1, VCL, PRELID1, TMEM70, MED6, SELENOK, TFPI2, IRAK1, DAD1, RPS6, MORF4L2, MRPS34, NR1D1, GTSE1, C1orf52, ATG101, WDR54, CKAP2, RPL12, JPT1, BASP1, BEX3, DDX5, KIF22, UFM1, BHLHE40, TMEM165, POLR3H, TMSB10, AP2S1, PEG10, RNF181, LARS1, DDX46, MDK, HMGN1, UAP1, POMP, COX6A1, SDCBP, DESI1, BIRC5, COQ10B, LLPH, KIF1A, GAMT, RPL8, RAD23B, DTD1, EIF3M, RRAS, PDCD5, SEC61A1, MRPL41, TCEA1, SEPTIN11, BAG3, ZMAT5, IFRD1, GALNT1, ASAH1, EIF4E, PTPN12, ARHGAP29, PELO, NT5DC2, ASPH, LAMTOR5, GAS6, RGCC, PSMC1, TUBB6, RPL4, RAB1A, POLR2K, SDC4, ATP2B1, COPZ1, CD55, TCEAL9, AKAP9, ATP5F1D, TRA2B, TSC22D3, STOML2, CTNNB1, DNTTIP2, DNAJA4, HAT1, ARL8B, QDPR, SDHAF2, PSG9, PSMD12, PLOD2, PDGFA, CENPM, EGR1, BPTF, LRRFIP1, LYSET, CIART, FAM174C, TNFRSF10B, EIF3L, MAD2L1BP, NFKBIA, SUDS3, SPRING1, MAP1LC3B, RBP7, DNAJB1, FXYD5, UBE2C, PLP2, GTF2I, USP34, ATP5MJ, FAHD1, POLR1D, PNRC2, LDHB, STIP1, RLBP1, CRIM1, CKB, PCM1, DPM1, MYH9, H4C3, RRAD, ANAPC5, PIM3, ATG12, SERTAD1, TSPAN10, CLSTN1, FABP5, CD164, EPAS1, PPP2CA, HMGB1, BLOC1S2, FLRT2, MYL12B, DAB2, MACF1, IER2, RPF2, CACYBP, COX7A2L, BRD7, ATF3, ATP6V0B, BRI3, FIBP, RBMS1, FBXO32, RPS9, SET, DDIT3, HBP1, UBE2B, CCDC59, H2AZ2, PABPC1, SAP30, SUGCT, ODC1, NIPAL3, PAX6, RAMAC, ZBTB38, HMGCS1, EEF1B2, HSPB8, DKK3, LSM7, CCDC80, NGDN, EIF5A, PSMA3, USP16, IAH1, ZFP36L1, TUBA1C, DYNLT1, HSPA1B, CTSB, NCOR1, DNAJC21, SEMA3C, NAPA, SSU72, MZT2A, TRMT10C, MRPL50, PSMD6, PDLIM7, PNO1, MRPL12, MYCBP2, ATP5MG, TUFM, ATP5ME, HILPDA, RALBP1, PIN4, YTHDF2, KCNMA1, HSPA1A, SMARCA4, TMEM14B, AP1S1, RNF113A, TTR, CYLD, UBE2D3, MIMS1, ANGPTL4, PFDN2, MED21, PNP, WWC2, ATAD2, TECR, GADD45G, DRAP1, PTP4A1, COXFA4, COX5B, CKAP4, PFN1, AURKA, MTDH, ZMAT2, PHF19, IDI1, SERPINF1, C12orf75, NDUFV2, NF2, UBASH3B, CHMP5, LIMCH1, NAA38, HSPA4, ILF2, TSPO, NUSAP1, AKAP8L, XPO6, WBP2, JMJD1C, S100A16, ADISSP, NAA10, PCMT1, CKS2, NAP1L1, NAF1, HMOX1, MRPL14, ADAR, ARL1, CTSK, DNAJA2, S100A6, DPH3, SSRP1, NPM1, EIF1, MRFAP1, PSAP, EIF4A2, TMBIM6, HRAS, VASN, PSMA2, MGAT4B, TBCC, RNF213, GPR137B, CTBP1, CLN3, VAPA
